Paper: PMC12337709 (part 3 of 9)
Gene lists read by software from the paper's tables and supplementary files (Rummagene). Names were converted to human gene symbols, whatever the organism studied; row order is not kept.

Column: mmc2.xlsx-Cluster_7-Unnamed_1
Genes (1763): AAAS, AAK1, AATF, ABCB1, ABCE1, ABHD18, ABI2, ABTB3, ACAP1, ACAT1, ACOT7, ACSL3, ACSL5, ACTL6A, ACTN1, ACTR6, ADAM23, ADAM33, ADCY7, ADD1, ADD3, ADK, ADNP, ADSL, ADSS2, AEBP2, AFF2, AFG2A, AGGF1, AGO2, AGO3, AGPAT5, AGPS, AHCTF1, AHCY, AHDC1, AHI1, AHSA1, AIMP1, AKAP1, AKAP17A, ALDH18A1, ALDH5A1, ALG6, ALG8, ALYREF, AMD1, ANAPC1, ANAPC10, ANAPC11, ANKRD13C, ANKRD17, ANLN, ANO5, ANP32B, ANP32E, ANXA6, AP1S1, AP3S2, APBB1IP, ARAP2, ARF6, ARGLU1, ARHGAP11B, ARHGAP15, ARHGAP19, ARHGAP29, ARHGAP30, ARHGDIB, ARHGEF3, ARHGEF6, ARID1A, ARID1B, ARID2, ARID4B, ARID5B, ARL15, ARL9, ARPP19, ART5, ASF1A, ASPH, ASPM, ASXL1, ASXL2, ATAD2, ATAD2B, ATAD5, ATE1, ATF1, ATG7, ATIC, ATOSA, ATP10A, ATP11B, ATP2A3, ATP5F1B, ATP5F1C, ATP5MC3, ATP5MG, ATP5PO, ATR, ATRX, ATXN10, ATXN2, AURKA, AZI2, B3GNT2, B4GALT3, BABAM1, BABAM2, BACH2, BAK1, BANP, BARD1, BATF, BAZ1B, BCAT1, BCL11B, BCL2, BCL7A, BCLAF1, BCLAF3, BCOR, BDP1, BEND7, BICRAL, BIRC5, BIRC6, BIVM, BLK, BMAL1, BMPR2, BMS1, BNIP2, BOD1L1, BOLA3, BORA, BORCS5, BPTF, BRAF, BRCA1, BRCA2, BRD10, BRD3, BRD7, BRD8, BRF1, BRIP1, BRMS1L, BRSK1, BTBD1, BTBD9, BTF3L4, BUB1, BUB1B, BUB3, C11orf58, C12orf75, C1D, C1QBP, C21orf91, C22orf39, C2CD2L, C2CD5, C4orf46, CABIN1, CACYBP, CAD, CALCA, CALM2, CAMSAP2, CAND1, CAPN10, CAPN7, CAPRIN1, CAPZA1, CARD11, CARMIL1, CARNMT1, CASP2, CBFA2T2, CBFB, CBLB, CBX1, CBX3, CBX5, CCAR1, CCDC171, CCDC18, CCDC66, CCDC69, CCDC88C, CCM2, CCNA2, CCNB1, CCNB3, CCNC, CCND1, CCND3, CCNF, CCNT2, CCNY, CCR7, CCS, CCSAP, CCSER2, CCT2, CCT3, CCT4, CCT5, CCT6A, CCT7, CCT8, CD247, CD28, CD3D, CD3E, CD4, CD40LG, CD5, CD7, CD82, CD8A, CDC14A, CDC20, CDC23, CDC27, CDC37, CDC42SE2, CDC45, CDC7, CDC73, CDCA2, CDCA3, CDCA7, CDCA7L, CDIN1, CDK1, CDK11B, CDK13, CDK14, CDK17, CDK2, CDK5RAP2, CDKAL1, CDKN2C, CDKN3, CDT1, CDV3, CEBPZ, CENPA, CENPC, CENPE, CENPF, CENPH, CENPI, CENPK, CENPM, CENPN, CENPP, CENPQ, CENPS, CENPT, CENPW, CENPX, CEP112, CEP128, CEP135, CEP162, CEP192, CEP250, CEP290, CEP44, CEP55, CEP85L, CFDP1, CHAF1A, CHAF1B, CHCHD10, CHCHD2, CHCHD4, CHD4, CHEK2, CHLSN, CHM, CHMP5, CHN1, CHORDC1, CHTF8, CIAO2B, CIP2A, CIT, CKAP2, CKAP5, CKS1B, CLASP1, CLCN3, CLDND1, CLINT1, CLIP4, CLNS1A, CLPTM1L, CLSPN, CMC1, CMSS1, CNBP, CNOT1, CNOT2, CNOT7, CNST, CNTLN, CNTRL, COG5, CORO1C, COX17, COX5A, CPAP, CPSF6, CREB1, CRTC1, CRY1, CSE1L, CSNK1D, CSNK1G2, CSNK2A1, CSNK2A2, CSPP1, CTBP1, CTCF, CTDP1, CTDSPL, CTDSPL2, CTLA4, CTPS1, CUL1, CUL3, CWC15, CYB5B, CYCS, CYFIP2, CYTH3, CYTIP, DACH2, DARS1, DAZAP1, DBF4, DBI, DCAF1, DCAF13, DCK, DCLK2, DCP2, DDRGK1, DDX1, DDX10, DDX11, DDX18, DDX19B, DDX24, DDX27, DDX31, DDX46, DEAF1, DEF6, DEK, DENND1B, DENR, DEPDC1, DEPDC1B, DESI2, DGAT2, DGCR8, DGKD, DGKE, DGKQ, DGKZ, DHX15, DIAPH3, DIDO1, DIP2A, DIP2C, DKC1, DLGAP4, DLGAP5, DNA2, DNAJA2, DNAJB4, DNAJB6, DNAJC1, DNAJC2, DNAJC9, DNMT1, DNTTIP1, DNTTIP2, DOCK11, DOCK2, DOCK9, DOK6, DOP1A, DPF3, DPM1, DPYD, DSCC1, DSN1, DSTN, DTNBP1, DTYMK, DUSP10, DUT, DYNLL2, DYRK1A, E2F1, E2F2, E2F6, E2F8, EBNA1BP2, ECT2, EDARADD, EED, EEF1A1, EEF1AKMT2, EEF1B2, EEF1D, EEF1E1, EEF1G, EEF2, EEIG1, EFHD2, EFTUD2, EGLN1, EHD3, EI24, EIF1AX, EIF2AK3, EIF2S2, EIF2S3, EIF3A, EIF3B, EIF3H, EIF3J, EIF3M, EIF4B, EIF4E, EIF4G3, EIF5A2, EIPR1, ELF1, ELK3, ELMO1, ELOF1, ELOVL5, ELP4, EMB, EME1, EML4, EP400, EPB41, EPC1, EPC2, ERBIN, ERCC6L, ERH, ERI2, ERICH1, ERMARD, ERMN, ERN1, ERO1B, ESPL1, ESRRG, ESYT1, ESYT2, ETFA, ETNK1, ETS1, EVL, EXO1, EXOC2, EZH2, EZR, FAM107B, FAM133B, FAM168A, FAM177A1, FAM20B, FAM53A, FAM53B, FAM76B, FANCC, FANCI, FANCL, FAR2, FAS, FASTKD4, FBRSL1, FBXL5, FBXO11, FBXO34, FBXO39, FBXO5, FBXW7, FEN1, FGD3, FGFR1OP2, FGGY, FKBP1A, FKBP3, FKBP4, FLI1, FMC1, FNBP1, FOXK2, FOXM1, FOXO1, FOXP1, FRYL, FSTL1, FSTL4, FTL, FTO, FUBP1, FUBP3, FUT8, FYN, FZR1, G2E3, G3BP1, GABPA, GALC, GALNT2, GALNT7, GAPDH, GAR1, GARRE1, GARS1, GART, GATA3, GCNT4, GDF3, GEMIN8, GEN1, GFI1, GFOD1, GFPT2, GGPS1, GINS1, GLCCI1, GLIPR2, GLRX3, GMDS, GMNN, GMPS, GNAI1, GNAI3, GNAL, GNB4, GNE, GNL3, GNLY, GOLGA1, GOT2, GPATCH11, GPATCH2, GPD1L, GPHN, GPR132, GPR65, GPSM2, GRAMD4, GRAP2, GRK4, GRSF1, GSAP, GSE1, GTF2A1, GTF2B, GTPBP4, GTSE1, H1-10, H2AJ, H2AX, H2AZ1, H3-5, H3C10, HAT1, HAUS1, HAUS3, HAUS6, HBS1L, HDAC1, HDAC2, HDGF, HDGFL3, HEATR1, HEATR5A, HEATR5B, HELLS, HERC2, HERC4, HES4, HIRA, HJURP, HLCS, HMBS, HMGA1, HMGB1, HMGB2, HMGB3, HMGCR, HMGN1, HMGN4, HMGN5, HMGXB4, HMMR, HNRNPA1, HNRNPA2B1, HNRNPA3, HNRNPAB, HNRNPD, HNRNPDL, HNRNPH1, HNRNPH3, HNRNPK, HNRNPLL, HNRNPM, HNRNPR, HNRNPU, HOPX, HP1BP3, HPCAL1, HPF1, HS6ST2, HSP90AA1, HSP90AB1, HSPA4L, HSPA8, HSPA9, HSPD1, HSPE1, HTATSF1, HTD2, HTRA2, HYPK, IARS1, ICE2, ICOS, ID2, ID3, IDE, IFT20, IFT80, IGF2BP3, IGFBP3, IKZF1, IKZF2, IKZF3, IL18R1, IL18RAP, IL20RA, IL2RB, IL7R, ILF2, IMMP2L, IMMT, IMPDH2, INCENP, INO80, INPP4A, INPP4B, INPP5K, INSYN2B, INTS13, INTS7, IPCEF1, IPO7, IPO9, IQGAP3, IRF2, IRF4, ISL2, ITCH, ITFG1, ITGA4, ITGB1, ITGB3BP, ITGB7, ITK, ITPKA, ITPKB, ITPR1, ITPRIP, ITSN2, IWS1, JADE1, JAK3, JAKMIP1, JMJD6, JPT1, KANSL1L, KARS1, KAT14, KAT6A, KAT6B, KATNA1, KBTBD2, KCNK7, KCNQ5, KCTD12, KDM2B, KDM3B, KHDRBS1, KIAA0753, KIAA1328, KIAA1549, KIF11, KIF14, KIF15, KIF18A, KIF18B, KIF20A, KIF20B, KIF21B, KIF23, KIF2A, KIF2C, KIF4B, KIFC1, KLF12, KLF13, KLF3, KLHDC1, KMT2A, KMT2E, KNL1, KNSTRN, KNTC1, KPNA2, KPNA4, KPNB1, KRAS, KRIT1, KSR1, L3MBTL3, LAP3, LBH, LBR, LCK, LCORL, LCP2, LDAH, LDB2, LDHB, LEF1, LEMD3, LETM1, LIG1, LIMD2, LIN52, LIN54, LIN9, LMNB1, LMNB2, LONRF2, LPAR5, LRBA, LRPPRC, LRRC28, LRRC31, LRRCC1, LRRFIP1, LSM3, LSM6, LSM7, LSM8, LTN1, LTO1, LUC7L2, LUC7L3, LYAR, LYRM4, MACF1, MAD1L1, MAD2L1, MADD, MAF, MAGI1, MAGI3, MAGOH, MAGT1, MALT1, MAN1A1, MAP2K1, MAP2K4, MAP3K3, MAP3K4, MAP3K7, MAP4K4, MAP9, MAPK8IP3, MAPRE2, MAPT, MARCHF7, MARK3, MATR3, MBNL1, MBOAT1, MBP, MCM2, MCM3, MCM4, MCM5, MCM6, MCPH1, MCRS1, MCTP1, MCTS1, MDN1, MECP2, MED27, MED28, MED29, MEF2A, MELK, MEMO1, METAP2, METTL14, MFF, MFSD6, MGA, MGAT4A, MGME1, MGMT, MIB1, MICAL1, MICAL3, MIF, MIPEP, MIS12, MIS18A, MIS18BP1, MLEC, MMD, MMS19, MMS22L, MNAT1, MND1, MOB2, MORF4L2, MOSPD1, MPC1L, MPHOSPH10, MPHOSPH8, MPHOSPH9, MRE11, MRPL1, MRPL12, MRPL17, MRPL18, MRPL20, MRPL35, MRPL39, MRPL41, MRPL44, MRPL51, MRPL9, MRPS10, MRPS15, MRPS21, MRPS26, MRPS31, MRPS33, MRPS5, MRPS9, MSH2, MSH3, MSH6, MSI2, MSN, MT-ATP6, MT-ATP8, MT-CO2, MT-CO3, MT-CYB, MT-ND1, MT-ND2, MT-ND3, MT-ND4, MT-ND4L, MT-ND5, MT-ND6, MTA3, MTBP, MTF2, MTFR1, MTFR2, MTHFD1, MTHFD1L, MTMR1, MTMR10, MTMR8, MTPN, MTR, MTREX, MXD3, MYBBP1A, MYBL1, MYC, MYCBP2, MYEF2, MYH9, MYO18B, MYO1B, MYO1G, MYO5A, MZT1, N4BP2, NAA15, NAA16, NAA25, NAA50, NABP1, NACA, NAF1, NAP1L1, NAP1L4, NASP, NBEAL1, NCAPD2, NCAPD3, NCAPG, NCAPG2, NCAPH, NCAPH2, NCK1, NCKAP1, NCOA3, NDC80, NDE1, NDFIP2, NDRG3, NDUFA10, NDUFA13, NDUFA5, NDUFAB1, NDUFAF4, NDUFV1, NEDD4, NEDD8, NEDD9, NEIL3, NEK2, NEMF, NF1, NFAT5, NFATC1, NFATC2, NFATC3, NFYA, NFYB, NHERF1, NHP2, NHSL2, NIBAN1, NIP7, NKTR, NLK, NLRC3, NLRP3, NME2, NMRK2, NMT2, NOB1, NOC2L, NOL8, NOL9, NOLC1, NONO, NOP14, NOP56, NOP58, NOTCH1, NPM1, NR3C2, NRF1, NRIP1, NRK, NSA2, NSD2, NSL1, NSMCE3, NSUN2, NTAN1, NTAQ1, NUBPL, NUCB2, NUCKS1, NUCLEOLIN, NUDC, NUDCD1, NUDT1, NUDT16L1, NUDT21, NUF2, NUP153, NUP155, NUP160, NUP205, NUP210, NUP37, NUP58, NUP85, NUP93, NUSAP1, NUTF2, NVL, ODF2, ODR4, OIP5, OLA1, ORAI1, ORC5, ORC6, OSBPL1A, OSBPL3, OTUD6A, OTUD7A, OTUD7B, OTULINL, OXCT1, P2RX5, P2RX7, P2RY8, P4HA2, PA2G4, PABIR2, PABIR3, PAFAH1B2, PAG1, PAICS, PAIP1, PAK1, PAPOLB, PARG, PARK7, PARN, PARP1, PARP4, PARPBP, PAXBP1, PBK, PBRM1, PBX3, PCM1, PCMT1, PCMTD1, PCNA, PCNP, PCNT, PCNX2, PDAP1, PDE3B, PDE4D, PDE6D, PDE7B, PDHA2, PDPK1, PDS5A, PDS5B, PDSS2, PDZD8, PEBP1, PELI3, PFKP, PGK2, PHACTR2, PHB2, PHF10, PHF14, PHF19, PHF20L1, PHF21A, PHF6, PHIP, PHKB, PHPT1, PHRF1, PHTF2, PI4K2B, PI4KA, PIGBOS1, PIK3C2A, PIK3CG, PIK3R1, PIP4K2A, PITPNM2, PKN2, PLA2G10, PLAGL1, PLCG1, PLCL1, PLCL2, PLEKHA1, PLK1, PLK4, PLP2, PLPP1, PMS1, PNN, PNRC2, POC1B, POLA1, POLD2, POLD3, POLD4, POLE2, POLE3, POLE4, POLQ, POLR2L, POLR3B, POP5, PPA1, PPAT, PPCS, PPFIBP1, PPHLN1, PPIA, PPID, PPIG, PPIH, PPIL1, PPIL4, PPIP5K2, PPM1H, PPP1CB, PPP1CC, PPP1R12A, PPP1R12B, PPP1R16B, PPP2CA, PPP2R2A, PPP2R5A, PPP2R5C, PPP2R5D, PPP3CB, PPP4R1, PPP6R3, PRC1, PREP, PREX1, PRIM1, PRIM2, PRKACB, PRKAR2A, PRKCA, PRKCE, PRKCH, PRKCQ, PRKD1, PRMT3, PRMT5, PRP4K, PRPF38B, PRPF39, PRPF40A, PRPF6, PRPSAP2, PRR14L, PRR5L, PRRC2C, PSIP1, PSMA2, PSMB1, PSMB3, PSMB4, PSMB5, PSMC3IP, PSMD14, PSMD6, PSMD7, PSME3IP1, PSME4, PSMG1, PSMG4, PSPC1, PSTPIP1, PTCD3, PTCH1, PTEN, PTGER4, PTGES3, PTMA, PTP4A1, PTP4A2, PTPN12, PTPN22, PTPN4, PTPN7, PTPRA, PTPRB, PTPRC, PTPRF, PTRH2, PTTG2, PUM1, PUM2, PUM3, PUS10, PXMP4, QDPR, QTGAL, QTMAN, RAB22A, RAB27A, RAB2A, RAB39B, RABGAP1L, RABGGTB, RABL6, RAC2, RACGAP1, RACK1, RAD18, RAD21, RAD23A, RAD23B, RAD50, RAD51, RAD51AP1, RAD51B, RAD54B, RADX, RALA, RALBP1, RALGAPA1, RAN, RANBP1, RANGAP1, RAPGEF2, RASA2, RASA3, RASAL3, RASGRP1, RB1, RB1CC1, RBBP4, RBBP8, RBL1, RBL2, RBM15, RBM17, RBM25, RBM34, RBM8A, RBMXL1, RBMXL3, RC3H1, RCAN1, RCN2, RCOR3, RDX, RECQL4, REPS1, REXO4, RFC1, RFC2, RFC3, RFC4, RFC5, RFX3, RGS17, RGS9, RHOF, RHOH, RIF1, RIPOR2, RMI2, RMND1, RNASEH2B, RNF20, RNF208, RNMT, RNPC3, RNPS1, ROCK2, RORA, RPA1, RPA2, RPA3, RPAP1, RPAP3, RPL10A, RPL12, RPL13, RPL14, RPL15, RPL17, RPL18A, RPL19, RPL21, RPL22, RPL22L1, RPL23, RPL24, RPL26L1, RPL27, RPL27A, RPL29, RPL3, RPL30, RPL31, RPL32, RPL34, RPL35, RPL35A, RPL36, RPL36AL, RPL37, RPL37A, RPL38, RPL4, RPL5, RPL6, RPL7, RPL7A, RPL8, RPL9, RPLP0, RPLP1, RPLP2, RPRD1B, RPS10, RPS11, RPS12, RPS13, RPS14, RPS15, RPS15A, RPS16, RPS17, RPS2, RPS20, RPS21, RPS23, RPS24, RPS26, RPS27A, RPS28, RPS29, RPS3, RPS3A, RPS4Y1, RPS6, RPS6KA1, RPS6KA6, RPS7, RPS8, RPSA2, RRAS, RRM1, RRM2, RRP1B, RRS1, RSBN1L, RSRC1, RSRC2, RSRP1, RTEL1, RTF1, RTKN2, RTTN, RUNX1, RUNX2, RUNX3, RUVBL1, RWDD1, S1PR1, SAMSN1, SAP30, SASH3, SASS6, SATB1, SBF1, SCAF11, SCAF8, SCAPER, SCFD1, SCIN, SDF4, SDK1, SEC11A, SEMA4D, SENP6, SEPHS1, SEPTIN2, SEPTIN6, SEPTIN7, SEPTIN9, SERBP1, SERPINB1, SESN1, SET, SETBP1, SETD1A, SETD2, SETD3, SF3A3, SF3B3, SF3B4, SF3B5, SFPQ, SGMS1, SGO1, SH2D1A, SH3BGRL, SH3KBP1, SHCBP1, SIKE1, SIPA1L1, SIVA1, SKA2, SKA3, SKAP1, SKP1, SLAMF1, SLBP, SLC10A7, SLC12A2, SLC12A4, SLC16A10, SLC22A3, SLC24A3, SLC25A12, SLC25A3, SLC25A5, SLC29A1, SLC35A3, SLC37A4, SLC38A1, SLC38A6, SLC71A1, SLC9A7, SLCO3A1, SLF1, SLIRP, SLK, SLMAP, SLTM, SLX4, SLX4IP, SMAD2, SMAP1, SMARCA2, SMARCAD1, SMARCAL1, SMARCE1, SMC2, SMC3, SMC4, SMC5, SMC6, SMG6, SMS, SMYD3, SNAPC5, SNRK, SNRNP40, SNRPA1, SNRPB2, SNRPC, SNRPD1, SNRPD2, SNRPD3, SNRPE, SNRPF, SNRPN, SNX20, SNX29, SOD1, SOX4, SP3, SPC25, SPDL1, SPECC1L, SPIN1, SPTAN1, SPTBN1, SPTY2D1, SQLE, SRBD1, SREK1, SRGN, SRPK2, SRSF1, SRSF10, SRSF11, SRSF3, SS18, SSB, SSBP1, SSBP2, SSBP3, SSRP1, ST8SIA1, STAG1, STAG2, STARD4, STAT4, STAU2, STIL, STIM2, STIP1, STK26, STK3, STK38L, STMN1, STN1, STOML2, STRBP, STRN, STT3B, STXBP5, SUDS3, SUGT1, SUMO1, SUMO2, SUMO3, SUN2, SUPT3H, SUPT4H1, SURF6, SUSD3, SUSD6, SYNCRIP, SYNE3, SYT14, SYTL1, SYTL3, TACC3, TAF10, TAF2, TAF3, TAF4B, TAGAP, TANC1, TANGO2, TAPT1, TARP, TASOR, TASP1, TBK1, TBL1X, TBL1XR1, TBX21, TCEA1, TCERG1, TCF20, TCF3, TCF7, TCOF1, TCP1, TCTN3, TDRD3, TEC, TEDC1, TENT4A, TERF1, TERF2, TET1, TEX10, TEX9, TFAM, TFDP1, TFDP2, TG, TGFBR2, TGS1, THEMIS, THOP1, THRAP3, THYN1, TICRR, TIMM10, TIMM13, TIMM17B, TIMM8A, TIPE1, TK1, TLNRD1, TMEM119, TMEM120B, TMEM131, TMEM131L, TMEM245, TMEM71, TMPO, TMX3, TMX4, TNFRSF18, TNFRSF25, TNFSF11, TNFSF8, TNIK, TNRC6A, TNRC6B, TNRC6C, TNS3, TOMM20, TOMM5, TOMM70, TOP2A, TOPBP1, TOX, TOX2, TP53BP1, TP53BP2, TPP2, TPR, TPX2, TRA2A, TRA2B, TRAF3IP3, TRAF5, TRAF6, TRAIP, TRAK2, TRAPPC12, TRAT1, TRERF1, TRIB2, TRIM24, TRIM59, TRIP13, TRMT11, TRMT13, TRPS1, TRRAP, TSHZ1, TSHZ2, TSLIG3B, TSN, TSNARE1, TSPAN4, TSPAN5, TTBK1, TTC27, TTC32, TTC33, TTC39B, TTC7A, TTK, TUB, TUBB4B, TUBGCP3, TUBGCP5, TULP3, TXK, TXNL4A, TYMS, U2AF1, U2SURP, UBA2, UBA52, UBAC2, UBASH3A, UBB, UBE2I, UBE2N, UBE2U, UBE2V1, UBE2W, UBE3A, UBE3D, UBR2, UBR3, UBR7, UBTF, UCHL5, UHMK1, UHRF1, UMAD1, UNKL, UPF1, UPF3B, UQCRHL, URI1, USP1, USP10, USP34, USP37, USP39, USP45, USP46, USP5, USPL1, UTP25, UTRN, UXS1, VAPB, VAV3, VDAC2, VPS13A, VPS13B, VRK1, VRK2, WASHC1, WBP11, WDHD1, WDR36, WDR43, WDR76, WDR77, WEE1, WTAP, WWOX, XCL1, XKR6, XPO1, XRCC5, XRN1, YBX1, YBX3, YWHAB, YWHAE, YWHAH, YWHAQ, YWHAZ, YY2, ZAP70, ZBED4, ZBTB1, ZBTB32, ZBTB35, ZBTB38, ZBTB44, ZC3H12D, ZC3H13, ZC3H15, ZC3H7A, ZCCHC2, ZCCHC24, ZFAT, ZFYVE9, ZMIZ1, ZMYND11, ZMYND8, ZNF217, ZNF280D, ZNF326, ZNF367, ZNF407, ZNF462, ZNF512, ZNF521, ZNF618, ZNF704, ZNF711, ZNF831, ZNRF2, ZNRF3, ZRANB2, ZRANB3

Column: mmc2.xlsx-Cluster_8-Unnamed_1
Genes (1218): ABCA1, ABCB7, ABHD6, ABI2, ABLIM2, ACBD3, ACBD5, ACSBG2, ACSF2, ACSL3, ACTG1, ACTR6, ADA, ADA2, ADARB1, ADCY7, ADGRG5, ADIPOR2, ADK, ADORA2A, ADORA3, AFF2, AFG3L2, AGO3, AHDC1, AKAP1, AKAP9, AKTIP, ALDH7A1, ALOX5AP, ALS2, ALYREF, ANAPC4, ANK2, ANKRD12, ANKRD27, ANKRD44, ANKS1A, ANP32A, ANP32B, AP1S1, AP1S3, AP3S2, APBB1IP, ARCN1, ARF6, ARFGAP3, ARFIP1, ARHGAP22, ARHGAP24, ARHGAP26, ARHGEF3, ARHGEF37, ARHGEF9, ARID3A, ARL1, ARL5A, ARPC4, ARPC5, ARVCF, ASCC2, ASH1L, ASMTL, ASXL2, ATAD1, ATF4, ATG2A, ATP10A, ATP11A, ATP11B, ATP1B1, ATP1B3, ATP2B4, ATP5F1D, ATP5F1E, ATP5MC3, ATP5ME, ATP5MF, ATP5MG, ATP5MJ, ATP5MK, ATP5PB, ATP5PF, ATP5PO, ATP6AP2, ATP6V0B, ATRX, ATXN7, ATXN7L1, B3GNT2, B4GALT1, B4GALT4, BAAT, BAK1, BAZ1A, BBS9, BBX, BCL2, BCL2A1, BCL7A, BEAN1, BEND7, BET1, BFSP1, BHLHA15, BHLHE41, BID, BLOC1S1, BLOC1S6, BMF, BMP2, BMS1, BOLA3, BRCA2, BRD7, BRIX1, BRWD1, BTBD1, BTG1, BTG2, BTRC, BZW2, C11orf58, C12orf57, C1QBP, C1QL2, C1R, C2CD2L, C4orf54, C5orf15, C5orf24, CACFD1, CALR, CALU, CAMK1D, CAMK2D, CAND2, CAPN3, CAPN5, CAPN7, CASP3, CBFA2T3, CBFB, CBX3, CCAR1, CCDC12, CCDC25, CCDC50, CCDC69, CCDC88C, CCNY, CCR7, CCT6A, CCT8, CCZ1, CD164, CD47, CD48, CDC26, CDK11B, CDK17, CDK2AP2, CDV3, CDYL2, CECR2, CELF1, CENPC, CEP83, CEP95, CFL2, CGAS, CHCHD2, CHCHD3, CHD9, CHKA, CHMP1B, CHMP4B, CHST11, CHUK, CHURC1, CIAO3, CKAP4, CKS1B, CLCN3, CLEC5A, CLOCK, CLU, CMKLR1, CMTM3, CMTM6, CMTM7, CNIH4, CNPY3, CNTNAP1, COA3, COCH, COP1, COPA, COPB2, COPE, COPG1, COPS2, COPS9, CORO1C, COX14, COX17, COX4I1, COX5A, COX5B, COX6A1, COX7A2, COX7B, COX7C, CPNE8, CREB3L2, CRYGN, CRYM, CSDE1, CSGALNACT2, CSRNP1, CST3, CTBS, CTSA, CTSH, CTSV, CUL3, CWC22, CXCR4, CYB561A3, CYBB, CYRIB, CYTH4, DAD1, DAGLB, DAPP1, DBI, DCLK3, DCLRE1A, DCUN1D5, DDB1, DDB2, DDOST, DDTL, DDX18, DDX46, DDX5, DDX6, DDX60, DEDD, DENR, DERL3, DGKD, DGLUCY, DHX36, DHX37, DIP2B, DIS3L, DIXDC1, DKC1, DLD, DMXL2, DNAJB11, DNAJB14, DNAJC13, DNAJC15, DNAJC19, DNAJC3, DNASE1L3, DNASE2B, DNTT, DOCK8, DPY19L1, DRAM2, DRAP1, DTX4, DUSP5, DYNC1LI1, DYNC2H1, EBAG9, EBNA1BP2, ECHDC3, EDEM1, EEF1A1, EEF1D, EEF1G, EFHD1, EGFR, EIF2S1, EIF2S2, EIF3J, EIF3K, EIF4EBP2, EIF4EBP3, EIF5A2, EIF5B, ELL, ELL2, ELOF1, ELOVL1, ELOVL5, EMC3, ENPP2, ENPP4, ENY2, EPB41, EPHA4, EPN2, EPRS1, EPS15, ERLEC1, ERN1, ESYT1, EVL, FAF1, FAHD2A, FAM120A, FAM78A, FBP1, FBRSL1, FBXW11, FBXW7, FDX2, FHDC1, FKBP11, FKBP14, FKBP1A, FLT3, FMC1, FNBP4, FNIP1, FOXG1, FOXP1, FRYL, FSCN1, FUBP1, FUCA1, FYB1, FYN, GADD45G, GALC, GALNT3, GALNTL6, GAPVD1, GBF1, GDA, GDF9, GFOD1, GFPT1, GK5, GLRX, GLT1D1, GMPR2, GNA13, GNE, GNG11, GNG5, GNPNAT1, GOLGA1, GOLGB1, GOLM1, GOLM2, GOLT1B, GOPC, GORASP2, GPAM, GPATCH8, GPC1, GPC4, GPD1L, GPM6B, GPR107, GPR141, GPR18, GPR183, GPR34, GPR82, GPSM1, GPX4, GRAMD1B, GRAP2, GRAPL, GSN, GSTCD, GSTM2, GXYLT1, H2AZ1, H3C10, HAGHL, HDAC1, HDAC9, HDGF, HDIP1, HELZ2, HERPUD1, HIGD2A, HM13, HMCES, HMGB1, HMGB2, HMGCS1, HNRNPA2B1, HNRNPAB, HNRNPH1, HNRNPLL, HNRNPM, HOMER1, HOMER3, HP1BP3, HPF1, HPS5, HSF2, HSP90AB1, HSPA4, HSPD1, HTR4, HYAL1, HYPK, IBTK, IDH2, IER3IP1, IFITM5, IFT27, IGF2BP3, IGF2R, IKZF1, IL10RB, ILF2, IMMT, IMPA2, INO80, INPP4A, INPP5D, INPP5E, INPP5F, IPCEF1, IRAG2, IRAK2, IRF7, IRF8, ITPKA, ITPR1, JADE1, JADE3, JAG2, JAGN1, JAK1, JAK2, JAM2, JARID2, JCHAIN, JPT1, KANSL1L, KCNA3, KCNK13, KCTD12, KDELR2, KDR, KDSR, KHDC4, KIFAP3, KIT, KLF12, KLHL29, KLHL6, KPNA4, KPNA6, KRIT1, LAMP3, LAMTOR3, LAPTM4A, LAPTM5, LARP1B, LARP4, LARP7, LCOR, LDLRAD3, LGMN, LIF, LIMD1, LMAN1L, LMAN2, LMBRD2, LMF2, LMTK2, LPAR5, LRATD1, LRP3, LRP8, LRPAP1, LRRC28, LRRC59, LRRK2, LSM12, LSMEM1, LYSET, LYSMD3, LYZ, MACO1, MAGOH, MAMDC2, MAML3, MAMLD1, MAN1A2, MAN1B1, MAN2A1, MAP3K21, MAP9, MAPK14, MAPK8IP3, MARS2, MATK, MATR3, MBLAC2, MCC, MCF2L, MCM6, MCOLN2, MCRIP1, MCTS1, MDM4, MDN1, MED12L, MED29, MEF2A, MESD, METTL14, MFSD12, MGAT2, MGAT3, MGAT5, MGST2, MGST3, MIB2, MICOS13, MICU3, MILR1, MITD1, MLH1, MLXIP, MNAT1, MOB1B, MPC1L, MPEG1, MPHOSPH6, MPHOSPH8, MPP4, MPPE1, MPPED2, MRPL14, MRPL2, MRPL23, MRPL24, MRPL33, MRPL35, MRPL40, MRPL51, MRPL54, MRPL57, MRPS12, MRPS14, MRPS15, MRPS17, MRPS21, MRPS25, MRPS6, MRTFA, MRTO4, MSI2, MT-ATP8, MT-CO2, MT-ND3, MT-ND6, MTM1, MTMR14, MTMR4, MTOR, MTSS1, MYBBP1A, MYBPC3, MYCBP, MYD88, MYL6, MYO16, MYO18B, MYO1B, MYO1C, MYO5A, NAAA, NABP1, NACA, NADK, NADK2, NANS, NAV3, NBAS, NCALD, NCF4, NCOA7, NCOR2, NDE1, NDEL1, NDFIP1, NDUFA1, NDUFA13, NDUFA2, NDUFA8, NDUFAB1, NDUFB10, NDUFB2, NDUFB3, NDUFB4, NDUFB5, NDUFB6, NDUFC2, NDUFS5, NDUFS6, NECAP2, NEDD8, NEK6, NELFCD, NEO1, NEU3, NF1, NFAM1, NFATC1, NFATC3, NFS1, NFYA, NGFR, NHLRC2, NHP2, NIBAN1, NINJ1, NIP7, NKAIN3, NMB, NME2, NMRK2, NMT2, NNT, NOLC1, NOP58, NOTCH1, NPM1, NRARP, NRDC, NRIP1, NSA2, NSD1, NSF, NSMCE3, NSMF, NT5C2, NUBP1, NUCKS1, NUCLEOLIN, NUDT16L1, NUP88, NUS1, OAT, OAZ1, OLA1, ORC3, OSBPL10, OSBPL9, OXSR1, P2RY12, P2RY13, P2RY14, P4HB, PA2G4, PABPC1, PACSIN3, PAG1, PAIP1, PAK2, PAK3, PALD1, PAN3, PBX3, PBXIP1, PCBD1, PCDH18, PCNT, PDAP1, PDCD4, PDE4D, PDE8A, PDIA3, PDLIM4, PDLIM7, PDSS1, PDXDC1, PFDN2, PFDN4, PFDN5, PGGT1B, PGRMC2, PGS1, PHF11, PHF2, PHLPP2, PHRF1, PI4K2B, PID1, PIGBOS1, PIGN, PIGT, PIK3CB, PIK3R4, PIN4, PKIG, PLAC8L1, PLCG2, PLD4, PLEK, PLEKHA1, PLXNB2, PLXND1, PMAIP1, PMEPA1, PMVK, PNN, PNPO, PNPT1, POLE2, POLE4, POLR2E, POLR2L, PPA1, PPIA, PPIB, PPIF, PPIL1, PPM1K, PPM1L, PPP1R16B, PPT1, PRDM2, PRDX1, PRELID1, PRKCA, PRKCI, PRODH, PROSER2, PRPF40A, PRR14L, PRR5L, PSAP, PSD3, PSMA5, PSMA7, PSMB2, PSMB4, PSMB5, PSMB7, PSMD1, PTDSS1, PTGES3, PTGES3L, PTMA, PTPN2, PTPN6, PTPRJ, PTPRO, PTRH2, RAB11A, RAB2A, RAB41, RAB43, RAB8B, RAB9B, RABGEF1, RABGGTB, RACK1, RAD23A, RAD23B, RAD51B, RALBP1, RAN, RAP1A, RAPGEF5, RARS1, RASGRF1, RBBP4, RBFOX2, RBIS, RBM14, RBMS1, RBMXL3, RBPJ, RBX1, RC3H1, RCHY1, RCL1, RCSD1, RDX, RECQL, RECQL5, REEP5, RERE, RETSAT, REV1, REXO1, RFC1, RFTN1, RGCC, RGL1, RHO, RHOH, RIC8B, RIOK3, RNASE6, RNASEH2B, RNF144B, RNF150, RNF175, RNF216, RNF217, RNF220, RNF34, RNF43, ROCK2, ROMO1, RPL10A, RPL11, RPL12, RPL13, RPL14, RPL15, RPL17, RPL18A, RPL19, RPL21, RPL22, RPL22L1, RPL23, RPL24, RPL26L1, RPL27, RPL29, RPL3, RPL30, RPL31, RPL32, RPL34, RPL35, RPL35A, RPL36, RPL36AL, RPL37, RPL37A, RPL38, RPL39L, RPL4, RPL5, RPL6, RPL7, RPL7A, RPL8, RPL9, RPLP0, RPLP1, RPLP2, RPN1, RPN2, RPS10, RPS11, RPS12, RPS13, RPS14, RPS15, RPS15A, RPS16, RPS17, RPS2, RPS20, RPS21, RPS23, RPS24, RPS26, RPS27A, RPS27L, RPS28, RPS29, RPS3, RPS3A, RPS4Y1, RPS6, RPS6KA1, RPS6KA3, RPS6KA5, RPS7, RPS8, RPSA2, RPUSD3, RRAS, RRBP1, RRP1B, RSL1D1, RUBCN, RUNX1, RUNX2, RXFP1, SAMSN1, SAP30, SAP30BP, SAP30L, SARAF, SBNO2, SCAMP1, SCARB1, SCFD1, SCFD2, SCG2, SCIN, SCLT1, SDAD1, SDCBP2, SDF2, SDF2L1, SDF4, SDHAF2, SDHC, SDHD, SEC11A, SEC11C, SEC13, SEC16A, SEC22A, SEC24D, SEC31A, SEC61A1, SEC61B, SEC61G, SEC62, SEL1L, SELENOF, SELENOS, SELENOT, SEMA6A, SENP6, SEPTIN7, SERBP1, SERF2, SERINC1, SERINC3, SERP1, SESN1, SF3B5, SFMBT1, SFPQ, SFT2D1, SGPL1, SH2D6, SH3BGRL3, SH3BP5, SH3GLB1, SH3KBP1, SHOC2, SHTN1, SIK2, SIL1, SKA3, SLAIN2, SLAMF8, SLC15A4, SLC16A10, SLC16A6, SLC1A4, SLC20A2, SLC23A2, SLC25A16, SLC25A24, SLC25A3, SLC29A1, SLC30A4, SLC30A5, SLC30A7, SLC37A4, SLC38A1, SLC41A1, SLC41A2, SLC5A3, SLC66A3, SLC9A6, SLIRP, SMARCA5, SMARCE1, SMC5, SMDT1, SMIM5, SNAP29, SNCAIP, SNRPD1, SNRPD2, SNRPD3, SNRPE, SNRPF, SNRPN, SNX13, SNX17, SNX25, SNX9, SOCS1, SOCS2, SOCS3, SON, SP3, SPAG9, SPART, SPCS1, SPOCK2, SPRY4, SPSB1, SPTY2D1, SRGAP3, SRP14, SRP68, SRP72, SRPK2, SRPRA, SRPRB, SRSF10, SRSF3, SRSF6, SS18, SSB, SSBP1, SSBP2, SSR1, SSR2, SSR3, ST3GAL6, STAG3, STAMBPL1, STAP1, STARD3NL, STARD8, STAT1, STAT4, STEAP3, STIM2, STK17A, STK38, STRAP, STRBP, STT3A, STT3B, STX7, SUB1, SUCO, SUPT20H, SUPT3H, SURF4, SURF6, SUSD6, SVBP, SYF2, SYK, SYNGR3, SYNJ1, SYPL2, SYT2, TAB2, TAF15, TAF2, TAOK3, TAP2, TARP, TASL, TAX1BP3, TBC1D4, TBC1D8, TBL1X, TBX6, TCF3, TCOF1, TDG, TDP1, TEF, TENM2, TEX14, TEX2, TF, TFDP2, TFPI2, TFRC, TGFBR1, TGFBR2, THAP10, THUMPD3, TIMM10, TLR7, TM6SF1, TM9SF3, TM9SF4, TMCO1, TMED10, TMED2, TMED3, TMED5, TMED7, TMEM138, TMEM154, TMEM165, TMEM242, TMEM258, TMEM263, TMEM38A, TMEM39A, TMEM50A, TMEM87A, TMSB15B, TNRC6A, TNRC6B, TOB1, TOMM20, TOMM5, TOMM6, TOMM7, TOR1AIP1, TPRA1, TPRG1L, TPT1, TRABD, TRAF1, TRAM1L1, TRIB2, TRIO, TRIP11, TSN, TSNARE1, TTC7B, TTLL5, TWSG1, TXLNG, TXNDC11, UAP1L1, UBA5, UBA52, UBA6, UBB, UBE2E2, UBE2H, UBE2I, UBE2L3, UBE2O, UBL3, UBL5, UBR3, UBR7, UCK2, UFM1, UNC5B, UNC93B1, UPB1, UPF1, UPF2, UPRT, UQCR10, UQCRB, UQCRC2, UQCRHL, UQCRQ, URB1, URM1, USO1, USP1, USP18, USP25, UST, UTP3, UVRAG, VAV3, VCL, VPS11, VPS29, VPS39, VPS50, VWCE, WASF3, WDFY1, WDFY4, WDR3, WDR41, WWOX, XPO5, XYLT1, YBX1, YEATS2, YIPF5, YPEL1, YWHAG, YWHAH, ZBTB10, ZBTB18, ZBTB32, ZBTB46, ZC3H12C, ZC3H15, ZCCHC10, ZCCHC4, ZDHHC14, ZDHHC17, ZDHHC20, ZEB1, ZFHX3, ZNF106, ZNF326, ZNF385B, ZNF438, ZNF512, ZNF521, ZNF593, ZNF710, ZNG1A, ZNRF2

Column: mmc2.xlsx-Cluster_9-Unnamed_1
Genes (593): ABCE1, ABR, ACTB, ACTG1, ACTR2, ACTR3, ADPRH, AHSA1, AIF1L, AKR1A1, ALYREF, ANP32A, AP2S1, API5, ARCN1, ARF6, ARHGAP18, ARHGDIB, ARL1, ARL6IP1, ARL6IP5, ARPC1B, ARPC2, ARPC3, ARPC4, ARPC5, ASAH1, ASNS, ASS1, ATG3, ATP1B3, ATP5F1D, ATP5F1E, ATP5MC3, ATP5MG, ATP5MJ, ATP5PD, ATP5PF, ATP5PO, ATP6V0B, ATP6V1D, ATP6V1G1, ATXN3, B2M, BECN1, BLOC1S1, BLOC1S6, BOLA3, BORCS6, BRD7, BTF3, BTK, BUB3, BZW1, C11orf58, C12orf57, C4A, C5orf24, CACYBP, CALM1, CALM2, CAMTA1, CAP1, CAPZA2, CAPZB, CASP3, CBX1, CBX3, CCNI, CCT2, CCT3, CCT5, CCT6A, CCZ1, CD3D, CD48, CD74, CDC26, CDC5L, CDV3, CHCHD1, CHCHD10, CHCHD2, CHMP4B, CHMP5, CIB1, CISD2, CLIC2, CLNS1A, CNOT11, CNPY3, CNRIP1, COA3, COIL, COMMD2, COPB2, COPS4, COPS7A, CORO1C, COTL1, COX4I1, COX5A, COX5B, COX6A1, COX6C, COX7A2, COX7B, COX7C, CPLANE2, CRNKL1, CSDE1, CSRP2, CST7, CTSZ, CWC15, CYCS, DAP, DBI, DBNL, DCTN2, DCTN6, DDA1, DDX1, DDX19B, DDX46, DEK, DENR, DNAJB14, DNAJC15, DNAJC3, DNAJC5, DNAJC7, DNAJC8, DNASE1L3, DNTTIP1, DNTTIP2, DPYSL2, DSTN, DYNLRB1, DYNLT1, EBAG9, EBNA1BP2, EDEM1, EEF1A1, EEF1B2, EEF1D, EEF1G, EEF2, EFHD1, EIF1, EIF1B, EIF2S2, EIF2S3, EIF3E, EIF3H, EIF3K, EIF4A2, EIF4A3, EIF4B, EIF4E2, EIF4G2, EIF4H, EIF5B, ELOB, ELOC, EPRS1, ESYT1, ETFA, FADD, FAM133B, FAM204A, FAM241A, FAM78A, FANCD2, FBP1, FBXO46, FCER1G, FTH1, GAPDH, GCC2, GDI1, GHITM, GID8, GLRX3, GLRX5, GLYR1, GM2A, GMFB, GMPPB, GNG2, GNG5, GPX1, GPX4, GSTM3, H2AZ1, H3-3B, H3-5, HADH, HAX1, HDAC2, HDGFL2, HIGD2A, HINT2, HLA-DMA, HMGB1, HMGN1, HMGN4, HMGN5, HNRNPA1, HNRNPA2B1, HNRNPK, HNRNPR, HRAS, HSPE1, ID2, IFI30, IFITM5, IGSF6, IK, ILF2, IMMT, IMPDH2, IRF8, KARS1, KCNE2, LAMTOR2, LARS1, LCP1, LGALS2, LITAF, LMAN2, LSM12, LYSET, M6PR, MAPRE1, MARCKS, MARCKSL1, MAT2B, MAX, MBD2, MCMBP, MCRS1, MDH1, MEA1, MEAF6, MED28, MESD, METAP2, MFAP1, MGAT3, MGST3, MICOS10, MICOS13, MLF2, MMD, MOB3A, MORF4L2, MPEG1, MRPL1, MRPL12, MRPL14, MRPL16, MRPL18, MRPL24, MRPL27, MRPL28, MRPL40, MRPL57, MRPL9, MRPS14, MRPS15, MRPS25, MRPS26, MRPS33, MTPN, MVB12A, MXRA8, MYCBP, MYD88, MYL12A, MYL6, MYO1F, NAAA, NACA, NDUFA10, NDUFA13, NDUFA6, NDUFAF3, NDUFB2, NDUFB3, NDUFS2, NDUFS4, NDUFS5, NDUFS7, NDUFS8, NDUFV1, NDUFV2, NDUFV3, NECAP2, NHP2, NIFK, NIPSNAP2, NKAPL, NME2, NMI, NMRK2, NMT1, NNT, NPC2, NPM1, NRAS, NSA2, NUCKS1, NUDC, NUDT14, NUTF2, OCIAD1, OMG, OPTN, OSTF1, OTUD6A, PABPC1, PAIP2B, PARK7, PARP1, PARP4, PCNP, PDCD5, PDCD6, PDRG1, PFDN1, PGGT1B, PGRMC2, PHB2, PIK3CG, PIN1, PIN4, PLBD1, POLD4, POLDIP3, POLR2E, POLR2F, POLR2L, POMP, PPIA, PPIB, PPIH, PPP1R2, PPT1, PRDX1, PRELID1, PRKAR1A, PRPF19, PRPF6, PRPF8, PSAP, PSMA3, PSMA5, PSMA7, PSMB7, PSMC1, PSMC2, PSMC3, PSMD12, PSMD13, PSMD4, PSMD6, PSMD7, PSMD8, PSME1, PSME3, PSME3IP1, PTGES3, PTMA, PUF60, QPCT, RAB11A, RAB33A, RAC1, RAC2, RACK1, RALBP1, RAN, RAP1A, RASSF5, RBM34, RBM8A, RBMXL3, RCHY1, RCN2, RDX, RER1, RGS10, RHOA, RNASEK, ROMO1, RPL10A, RPL11, RPL12, RPL13, RPL14, RPL15, RPL17, RPL18A, RPL19, RPL21, RPL22, RPL23, RPL24, RPL26L1, RPL27, RPL27A, RPL29, RPL3, RPL30, RPL31, RPL32, RPL34, RPL35, RPL35A, RPL36, RPL36AL, RPL37, RPL37A, RPL38, RPL39L, RPL4, RPL5, RPL6, RPL7, RPL7A, RPL7L1, RPL8, RPL9, RPLP0, RPLP1, RPLP2, RPN1, RPN2, RPS10, RPS11, RPS12, RPS13, RPS14, RPS15, RPS15A, RPS16, RPS17, RPS2, RPS20, RPS21, RPS23, RPS24, RPS26, RPS27A, RPS27L, RPS28, RPS29, RPS3, RPS3A, RPS4Y1, RPS6, RPS7, RPS8, RPSA2, RRAGD, RRP1B, RTF2, RTRAF, RWDD4, S100A10, SARAF, SARNP, SBDS, SCAMP2, SCIN, SCPEP1, SDE2, SDHAF2, SEC11A, SEC11C, SEC13, SEC61A1, SEC61G, SEC62, SELENOF, SELENOW, SERBP1, SERF1B, SERF2, SET, SF3A1, SF3A3, SF3B6, SFT2D1, SFXN1, SH3BGRL3, SHTN1, SIRT2, SLC25A6, SLC37A4, SMAP2, SMARCE1, SMIM7, SNRNP27, SNX12, SNX17, SNX22, SOD1, SOD2, SPCS1, SPG21, SRP72, SRP9, SRPK1, SRSF10, SRSF3, SS18, SSB, SSR3, SUB1, SUCLA2, SUCLG1, SUGT1, SUMO2, SVBP, SYAP1, TAF1, TBCA, TFG, TIMM13, TIMM23B, TM2D2, TMCO1, TMED2, TMEM14C, TMEM59, TMSB15B, TMSB4X, TMUB1, TOMM20, TOMM22, TOMM7, TOP1, TPD52L2, TPT1, TSN, TST, TTC1, TUBA1A, TXNL1, UBA52, UBALD2, UBAP2L, UBB, UBE2B, UBE2D3, UBE2F, UBE2G1, UBE2G2, UBE2I, UBE2L3, UBE2N, UBE2Q1, UBE2V1, UBFD1, UBL5, UBR7, UCHL3, UQCR10, UQCRC2, UQCRHL, UQCRQ, URM1, VAMP3, VAPA, VASP, VDAC2, VIM, VPS29, VPS4A, VPS72, WBP11, XCR1, YAF2, YBX1, YWHAG, ZC3H15, ZMAT2, ZNF207, ZNF593, ZNF706, ZRANB2
